Source: Rummagene, which extracts columns of genes from supplementary tables. Genes are given as human symbols even where the study used another organism, and not in the table's order.

Genes (790): KIF3A, MRPS30, PKN1, SUGCT, FHL2, XIAP, KDM7A, TRRAP, HCFC2, FAM168B, CYP27B1, SERPINH1, COX7B, MAD2L1, NDUFB2, NT5C2, ARPIN, EIF3M, PTPN12, TRPS1, CASK, MOCOS, RPS5, WBP1L, PRKAB2, FBXO5, TCERG1, SMNDC1, RLIG1, FDXR, DEK, CHORDC1, COPE, HMGCL, FBLN5, VEZF1, MREG, GREM1, NBL1, DDX6, B4GALT3, L1CAM, ANKRD36, IER3IP1, CDC6, SV2B, ID2, TMX4, NOX4, CREM, ZNF195, RRAS2, TRMT11, CXCL8, VDAC1, PDGFD, SC5D, AEN, MORF4L2, PAIP2B, RPS14, BUB1, PTK2, ODAM, DEPDC1, TUBGCP5, INO80D, HNRNPA3, HNRNPU, DCAF17, SUN1, BUB3, ARL6IP1, ANPEP, ACTL8, CCND1, SCAMP5, ARHGAP12, SLC25A5, LRRFIP2, WDR1, IVNS1ABP, H2BC21, ESF1, DMTF1, RPL6, SSH1, TMCO1, NETO2, UXT, B4GALT7, PIK3R2, ROGDI, HSPD1, SLC16A1, RAD51C, ACTB, LHFPL2, CCDC51, GOT2, SSR3, POLD3, COL1A1, CDV3, ZNF839, ITGB1, TMEM9B, ASPM, PNPO, TTLL12, LDLRAP1, MYO10, KIF23, RBBP8, SLC25A23, RPN1, MAGEA11, CPSF7, WNT5B, UBA52, TXN2, CROT, PLSCR1, DHX9, FOXC1, TGFBR3, FOXJ3, IFRD1, PXMP2, ANAPC5, MAMLD1, TDRD7, MRPL17, ADM, UBE2I, TCF3, VAMP5, CBX7, ERG, COL10A1, TRIO, TUBGCP4, EZH2, ARMC1, DTL, ARHGEF28, ABR, COX6B1, UQCRB, STRN3, SH3BGRL, ARIH1, VAMP8, BSPRY, DNAJC1, TMEM230, BMAL1, APH1A, ADORA2B, POM121C, RPS7, HNRNPA1, MAP4K4, TM6SF1, ZCCHC8, IFIT1, EIF4B, DNAJC12, RASIP1, SLC25A6, FOLR1, WNT5A, FBXL5, RPL18, SNX4, LRPAP1, NMD3, SP2, JOSD1, NIPBL, LRRC8D, IL12A, CASKIN2, KLF8, WEE1, RMI1, UBA2, ASNS, LRIG2, PNISR, FOXM1, MAPKAPK5, TNFAIP3, NDUFB3, SPRY1, ANGPT2, BRCA1, LRIF1, FAM53C, ARHGAP5, TUT4, TGIF2, JMJD1C, GSTA4, PTP4A1, PKIA, ZNF35, ARPP19, RSBN1, SLC25A16, TMEM45A, POGK, GMFB, SMYD2, TUSC2, RNF19B, SMS, ARMCX2, RPL35A, HNRNPM, SLC7A6, VEGFA, PSMD5, SLC29A1, CAPNS1, TLR2, SGSM3, PLEKHS1, ATAD5, SLC39A6, ITGA5, COL4A5, MGST2, REXO2, HMGCS1, BTF3, DDX18, SASH1, RPS25, IFI44, EEF2, DAPK2, SMCHD1, CXCL13, RNF19A, SLC38A2, STAG1, NAA50, SLC7A11, PRDM13, PIK3R4, PSMB6, UTP14A, ARL4D, HSD17B14, PTCD3, EN2, SKIL, ATP5MC3, TRIB1, RPL27A, P4HA1, MMD, NR3C1, CBR1, VAV3, CERT1, PHLDA3, C9orf40, CDKN2A, RPL12, FCF1, CDKN1B, ZBTB44, CA9, CENPQ, POLDIP2, KRT10, IBA57, TAGLN3, NAIP, AKR1B10, CEP55, CEP83, SLC2A3, CRK, PGRMC2, AURKB, SMC6, C1QB, TFPI, PFN2, ENTPD1, TBCC, MYO5A, MCM3, MAP3K7, GOLGA4, NCAPG2, PGRMC1, POLR2D, E2F1, YES1, DEPTOR, NCOA4, COL5A1, MSH3, URB2, WBP11, FBXL6, STK38, TAF15, EXPH5, TAB1, TLR3, SIK1, PRDX2, ELOVL6, SUPT16H, LAMTOR5, GPC4, TRAPPC10, SLC20A1, MBTPS1, SREK1IP1, KLHL7, OXA1L, ABCF1, SLC7A5, BRD1, CDC42SE1, RPL19, HOXB5, RPL10L, RBBP6, ELOVL2, EDN1, PLXDC1, TRIP10, TFRC, TRA2B, RFX7, CTSB, BACE1, EDAR, ATP2B1, CORO1B, QTMAN, FERRY3, HK2, FADD, ODC1, RAD23B, METAP2, RPL14, TAGLN, TENT4A, HNRNPDL, BBX, RPL32, CISD1, PITPNA, CYCS, MEST, RNPS1, FOXG1, SNX10, USF2, FRMD4B, GNL3L, ADAP2, TMEM43, CSRP2, TRIOBP, MDH2, LRBA, NXPH4, SPHK1, STAT1, RPL3, SLC35C1, DONSON, RAP2A, UQCRC1, SCAP, SRD5A1, TDG, GCAT, MAP4K3, AP5S1, HLTF, CDC25B, CMC2, RAB13, ZNF451, HBS1L, CTSD, PLOD2, RPS15A, SIDT2, HMGB2, PXN, BAZ1B, ICE1, MMP1, STK17A, LSM14A, MAOA, DCUN1D2, CDADC1, CASD1, CXCL9, DPP8, PDIA6, DESI1, DPY19L4, CDK2, RAD54L, PRR5L, TSKU, PBX1, DDX60, MARCKSL1, ERAP1, YWHAH, BMPR1A, CDH2, PNPLA4, PIK3R1, HIGD1A, OLR1, NACA, MAP7, OBI1, TAF5, GABPB1, NDUFA9, NAGK, MNAT1, NOP10, PPP1R13B, HSPA13, ADPGK, CBS, PINK1, MTHFD2, RNF44, SETD1B, MRPL40, GPD1L, MATN3, SLC30A3, SFPQ, RAE1, ADAM9, UFC1, DNMT3B, IL6, KPNA3, AKT1, DSG2, SERINC3, KIF1C, RALGAPB, ST13, SP1, HSD17B8, IRF4, CLIC4, TERF2IP, STXBP2, ALOX12, HSF2, ALDH5A1, TMEM254, ATP6V1C1, RPL36, ZBTB24, GSK3B, SEPTIN7, KPNA1, USP18, ANP32E, DERL1, NOTCH2, ABL2, TPD52L1, TIMM13, SERINC5, MAP2K1, CSGALNACT2, ECT2, AGPS, CDCA3, CREBL2, TTC9, ARG2, AGO3, TRIM2, GOT1, SRD5A3, MEIS1, PHYHIP, DNAJC11, RAB1B, PCYT1A, KIF4A, U2SURP, SUSD5, ENDOU, ARHGAP32, NPC1, NUP155, PAMR1, EIF4E2, HSPA14, DHX57, FAM174B, BIRC5, MED23, MAPK3, SACS, MMP12, KCNJ2, TBC1D15, DPYSL3, TUG1, USP48, MID1, NUP153, EIF5A2, ATXN2, NVL, SIRT1, DUSP12, HERPUD1, DNMT1, SSX2IP, PUS7, RPS6KC1, CLIC2, NLGN4X, TSC22D2, CA12, KCNS3, SDHD, RPL7, PIN1, RSAD2, TARBP1, PPP2R5E, ATG14, GLT8D1, CEMIP2, MERTK, ORMDL2, ZNF91, MSH6, UGT8, TOLLIP, RBM12B, RPS27, PSMC6, RRAGD, MRPS31, ALDH9A1, DECR1, TLE4, C5AR1, EIF3I, UBL5, TM9SF3, TMEM248, PTPRZ1, MCAM, CHM, NGRN, TNK1, NPTX1, ARMC8, RBM6, ADAM12, CDK1, COL5A2, FAH, UQCR11, AGPAT5, ALG3, SDC1, FAM114A1, PTER, GRB14, TWIST1, BACH2, ATXN10, CTPS1, RPL9, MRPL34, KBTBD2, HOXC4, PTPN13, SRSF6, MRPL3, BIK, PRRG4, HPGD, RYR3, HSPA12A, CEP97, UBOX5, CDC7, SATB1, MFSD12, PCOLCE2, PEX13, CHUK, ERLIN1, PARVB, PDK1, CBLL1, C1orf216, ZNF207, PDIA3, WDR3, FUT2, NPLOC4, AP3M2, CXCR4, LAMTOR2, ZNF74, DYNLT3, CES2, TNFRSF10B, ACOT9, GNAL, DPM1, NRBF2, WARS1, CSDE1, UBAP2L, SPECC1L, CLU, PRKRA, RCN2, ID4, SREBF2, RARB, ATP13A3, RUVBL1, TXLNG, GNPTAB, B3GNT2, MRPL49, RNF115, MCM2, RPS27A, LHX6, BTG2, UQCRQ, EPHA7, SH3GLB1, CTSZ, EIF3K, CRISP2, RASGRP1, SMARCA5, CDC50A, DLGAP4, WDR82, ARL2, SMC4, E2F5, AKAP8, RRAGC, NEK9, PLAGL2, S100A14, COPB2, GPATCH2, ARHGAP1, NHLRC2, UBE2V2, PDCD10, CDHR1, ZNF557, SEL1L, SAXO6, PCNT, NCK1, AP1B1, RRM2, ARPC4, IGSF6, RNF167, EPB41L1, WDR18, SPAG1, GPR107, GREB1L, ORC2, SUMO1, MOAP1, AURKAIP1, ZBTB25, PAX3, ZNF84, TARDBP, ZNF200, ACLY, ZBTB3, ESR1, TRIM29, EIF3L, COX6A1, GABBR1, TFDP2, DICER1, MCTP2, PAK2, EIF2AK3, PSKH1, ARPC5L, MRPL44, UGGT1, TARS1, SLC9D1, NFATC2IP, RAD51D, RPS17, DCAF6, MBD4, DNA2, POLR2H, FZD7, DNAJC6, COLEC12, TYW1, H4C4, PCCA, RPLP0, CAB39L, RPS6, LCAT, EIF3F, CEP135, SLC38A6, IMPDH2, PHC3, TMEM59, ZNF134, EDF1, SEC61A2, SLC25A36, ETS1, CREBBP, GDI1, ODR4, SUCO, NUP205, AKR7A2, TYMS, RECQL, CKS1B, COMT, ALDH2, PTPN2, PIK3C2B, MYD88, PXMP4, PDHX, PDHB, ARID3B, FZD1, DMXL2, ARPC2, DHODH, VTI1B, CHD1, COXFA4, PTGS2, HAT1, CINP, GRWD1, MED28, TNFSF9, MTFR1, OIP5, LAMC2, MSMO1, MICB
Column: FEB4-9-2080-s002.csv--name; FEB4-9-2080-s002.csv--shared_name; FEB4-9-2080-s003.csv--name; FEB4-9-2080-s003.csv--shared_name
Caption: interaction pair of CIN versus N and CESC versus CIN are shown in Tables **S2**  Table S2. Topological properties of the DEmiRNA‐mRNA interaction pair of CIN versus N  Click here for additional data file

Genes (6): TYMS, HPGD, PIK3R1, PDGFD, PLSCR1, TGFBR3
Column: FEB4-9-2080-s004.xlsx-bp-Genes; FEB4-9-2080-s004.xlsx-mf-Genes
Caption: significantly enriched pathways. Details of all GO and KEGG items are listed in Table **S4**  Table S4 . GO (biological process, cellular component and molecular function) and KEGG items of DEmiRNA targets  Click here for additional data file

Paper: PMC6886301
